Paper: PMC10844495
Source: Rummagene, which extracts columns of genes from supplementary tables. Genes are given as human symbols even where the study used another organism, and not in the table's order.

Column: Data_Sheet_1.docx-0-Target
Genes (5): CSPG4 FZD1 GAPDH NECTIN3 TFPI
